Source: Rummagene, which extracts columns of genes from supplementary tables. Genes are given as human symbols even where the study used another organism, and not in the table's order.

Genes (9): CPNE7, FLNA, IFI30, LGALS3, LZIC, NREP, POU3F2, SFN, SOX11
Column: kccy-18-09-1601476.nxml--Gene_Name
Caption: was conducted using GAPDH as a reference gene. Primers sequences used are shown in **Table 1**  Primer sequences for qPCRGapDHLZICCCBN1SOX11NREPFLNAPOU3F2CPNE7SFNLGALS3IFI30

Paper: PMC6527300
